Source: Rummagene, which extracts columns of genes from supplementary tables. Genes are given as human symbols even where the study used another organism, and not in the table's order.

Genes (14): DAG1, CAVIN1, SMPD1, GPX4, HRK, MCOLN1, ANXA6, CAV3, ANXA2, MICU1, SYT7, ANO5, ATG16L1, TRIM72
Column: 12915_2021_Article_972.nxml--Impact
Caption: plasma membrane resistance and repair that may be causative of or exacerbate disease (Table **2**)  Disease-associated factors that impact plasma membrane resistance and repairLungResistance, repairGastrointestinal tractRepairATG16L1GPX4SkinResistanceVasculatureANXA2LiverKidneyMuscleDAG1CAV3ANO5PTRFMICU1ANXA6ASMCAPN-1, −2, −3MCOLN1SYT7HRKHeartMG53

Paper: PMC8042475
